Paper: PMC12574016
Source: Rummagene, which extracts columns of genes from supplementary tables. Genes are given as human symbols even where the study used another organism, and not in the table's order.

Column: 13018_2025_6365_MOESM1_ESM.docx-0-Gene
Genes (12): QKI MYLIP KPNA3 IPO7 BGLAP RUNX2 MYBL1 NUFIP2 NCSTN LYPD3 DDX3X BCDIN3D

Column: 13018_2025_6365_MOESM2_ESM.xlsx-miRDB-Gene_Symbol
Genes (362): CALCOCO2 NPAS3 MPL SLC1A2 TAF4 DCAF5 RASSF8 PIK3AP1 JAML LYPD3 XRCC4 RBIS BSPRY PLGLB1 BATF2 RAB18 EPPIN DOCK9 BMPR2 HCFC2 SGCZ METTL8 DLGAP4 ARNT LARS2 PALM2AKAP2 SECISBP2L CPEB1 STRA6 KDR AGR3 MYD88 TNRC6B BCDIN3D ESS2 LCK STK24 CDC73 RTN4 TBX18 RANBP3 CPNE3 WDR45B HEXIM1 PML TJP1 PARD3 GSKIP BRD1 DSG4 MRRF NLK SLITRK5 TRPS1 CELF3 CEACAM7 ASPH FBXO42 PRPSAP1 PTPRS BBOX1 ESRRG ZNF600 ZFPM2 ARSD CDKN1B MARK4 ANXA13 ZBTB10 S1PR1 PAG1 ELAPOR2 SPSB4 GNRH1 CDC50A GDAP2 RXRB FAM204A SLC44A1 LDLRAD1 SOX11 NSD2 WDR17 ANKRD44 SLC47A1 SERP1 LUC7L3 VCAN B4GALNT1 DDX3X SNTB2 IFIT1 ATP7A NCSTN L2HGDH NR4A2 CACNA1C TAOK1 BMP8A AVL9 KDM6A ZNF224 CLOCK WTAP MEMO1 RNF213 NKD1 CPEB3 STYK1 ARRDC3 GID8 R3HDM2 NR4A3 ADAM22 S100A7A TOR1AIP2 KPNA3 MUC20 EXPH5 SETBP1 ZFAND5 TPR C4orf17 SOCS3 DUXA UBE2W SPATA9 ARMCX3 TMEM237 PTP4A2 TPGS2 NUDT7 UHMK1 PAK1 DYNC1LI2 KDSR TPCN1 SPIN2B NMT2 PARD6B TNNI1 TBL1XR1 MINDY2 VWA5B1 OSTF1 DOCK5 USP3 LRRFIP2 ACOX1 HS3ST2 RC3H1 FBXO30 AP1S2 SMAD9 ENPP5 ELOA ODF2L OPRM1 FADS1 SUZ12 TMEM212 RNF135 ZNF398 SEMA4G MCUR1 CDV3 SRRM4 ADPRH RPS3 PPP2R5A MRFAP1L1 NCK2 RNF111 SESN3 ZNF426 EIF2AK1 ARHGEF7 SATB2 MOB3C CTNND1 PAX2 CDK13 USP9X GPD2 TMED2 ZXDB NEK4 URM1 FKTN ATP2B3 GOLM2 CALHM1 CEP44 IGDCC4 C6orf120 TBC1D3 CFAP161 ANKRD17 SHANK2 SYNJ2 GALNT13 LGALS9C TXNRD3 RBM4 PNISR PEAK1 ATP11C SRSF7 TPPP KIF1B LRP2 TTC9 TOMM22 KBTBD4 KCNJ2 PTPN21 RANBP3L SERPINA9 SMIM43 PTGFRN BAG1 ZNF776 CAMK4 PRKCI PREP JDP2 ZPBP2 MICAL3 CAST KNG1 TMEM86A TUBB NDUFAF8 JPH2 CDK14 TTC17 EEF1AKMT3 ORC4 SETD7 CRTAC1 LETM2 CEP70 MYBL1 MPPED2 SEMA6A ERBB4 ZC3H7A PHF12 MCAT NRXN1 AK2 KLHL13 CADPS2 FRMD5 NDUFAF4 SHISA9 PLXDC2 POGK LAIR1 TTC39C RAF1 PI15 ZBTB5 PPP1R12A RPL36A-HNRNPH2 SLC35B4 NXPH1 MIER1 GK5 CYBC1 CDH22 SYNJ1 IRF2 XAF1 E2F3 EPHA8 BAZ2B CCDC148 NRIP1 NUFIP2 TRIM33 ZNF609 MBNL2 TNPO1 ZNF641 TMEM167A SPIN2A GNB1 TCTN1 BAAT SAMD4B GPR85 MYLIP NR3C2 AQP4 WASF3 SAMD12 INTS6 QKI P2RY8 PREX2 FBXL5 NUDT21 KIF3A ANTXR2 FOXN3 INPP4A PLGLB2 PDK2 HNRNPL RIN2 F3 GABRB2 ZNF404 HMGB3 CBR4 PLXNC1 PITPNM2 PNPLA2 ANKRD27 DCAF4L1 DAZAP2 ZNF516 INTS13 ESYT2 LGALS9 ARHGEF17 VPS13C GPX6 PNPLA4 LCORL GON4L ST8SIA1 CACNB4 PRELID1 NEXMIF GSG1 OPHN1 PDCD4 PJA2 SCARA3 ANKRD13B PATE2 PIK3CB ADD3 TSPAN5 VSTM4 ZBTB39 WDFY3 LRCH1 PLXNA4 PATL1 AAGAB SLC24A2 ACBD7 IPO7 PSMB5 RFX4 RASSF3 NHLRC1 FCAR TSHZ3

Column: 13018_2025_6365_MOESM2_ESM.xlsx-miRTarbase-Target
Genes (142): UFSP2 ATP13A3 TXK ZNF790 TRIM33 MTPAP ZNF544 LYRM7 LETM2 TMC7 PCCA CLCN6 FAM229B PRR13 REL ETS2 BSCL2 PIWIL2 RAB32 VIM NT5C1B-RDH14 MYO1C RFX7 SOD2 UTP18 AHI1 SHISA9 FHDC1 ERCC4 LCOR PTPRB DRG1 PCLAF YIPF6 EPAS1 DSN1 OTX1 ZNF117 PCCB PSMD7 FAM89A PIK3R1 VAV3 TVP23C NCSTN PNMA2 MED16 TXNL1 GRK7 POLI UBA7 NT5C1B SULT1B1 H2AX DDX4 MOB3B LAMTOR3 DDX3X NUP54 CCNI GAS7 NUFIP2 GPR137C TIPE1 DNAJC10 ZNF460 SEPHS1 PATL1 CAMSAP1 QKI UBXN2B NME6 ZNF138 LITAF PABPC4L DARS2 KPNA3 MGRN1 LONP2 TRPV2 G3BP1 MYCN PLEKHA2 TRUB1 LYPD3 NDRG1 CRKL MYLIP IPO7 MFAP2 SLC9A7 GNG12 TVP23B TMEM170A ROBO1 ZNF134 NOTCH1 ZNF772 PLEKHA6 FHIP2A AGBL5 FAM241A MOGAT1 PTEN ZFAND5 ITPA MAP3K9 IGSF9B DEPDC1B CDKN1B GDI1 MYBL1 GSG1 DYRK1A RPS14 PARVB POTED FKBP9 RHOH RASSF2 H2BC5 FBXO28 BNC2 CD36 KLHL15 RUNX1T1 SOX17 ZNF354C BCDIN3D ARC DNAJC18 SOX11 HOXA1 UBASH3B ZNF625 TRIM23 UBB TCF23 PRKD2 WDR26 E2F2 USP3

Column: 13018_2025_6365_MOESM2_ESM.xlsx-Tarbase-gene_name
Genes (1536): CENPF PRSS12 CDCP1 ABCA2 DDI2 MARVELD2 RAB5C CALM1 SHLD3 RPL19 IGF2BP2 AP2M1 ZNF639 ADAR NCSTN PTGR1 ITGA6 NDUFS1 GTF3C3 GANAB FAM120A DTL BMPER TP53INP1 ARMCX3 MAN2A1 CSNK1D SH3RF1 ACTL6A CELSR2 WIPI2 NOTCH2 FLNA MAD2L1BP PUF60 NFE2L1 ATL2 HNRNPF NTMT1 NDUFB8 APP RTN3 SPRED3 POLR3A CBLL1 VPS41 RSPRY1 SPINDOC DLG5 TASOR2 CTR9 DNMBP OGT BTAF1 AKAP13 CARHSP1 MAP7D1 ACVR2B SCN1A PTBP2 HDLBP SLC39A1 XRCC6 KPNA6 BLTP2 CAPRIN1 TSC22D2 PWWP2A TOP2A EIF3M DCP1A ZBTB17 ACOX1 SGMS2 SIK3 AHRR CCDC180 CADM2 MBD1 LNPEP MTCL2 WNK1 DAD1 MED17 TTC17 LIF HECTD1 TNRC18 PURB CCT3 GBE1 DDX3X GTPBP4 RIF1 ARFIP1 FOXK1 DEF6 ZNF521 MYBL2 MANEA WDR3 MRPS10 SYNM TRAP1 LRRC1 BAG3 RPL18 MAN1A1 MAP3K4 CDK14 RAB2A ZNF236 HNRNPD WDR82 KPNB1 APBB2 RPIA SET MLEC CDS2 SMUG1 YOD1 KMT2B MAPK6 MYO9B RARA TXNDC5 SLC32A1 TLE5 G3BP1 LATS2 FOXO3 SPAG5 DOCK10 RPS6KA4 RC3H2 CASP2 EIF4G1 RPN1 EFNB2 METTL3 CPM ZNF142 GALNT2 METAP2 ARHGEF17 ITPR3 TSPAN3 HMGCR TAF9 U2AF2 CCND1 RERE LRRC8A FSCN1 BHLHE40 STEAP3 SETD1B POLR2E MBTPS1 FEM1C KDM3B RMND1 YWHAH ARHGDIB NECTIN1 ZNF385C HDGFL2 HPS4 DNER THAP5 PGAM5 SRRM2 STIP1 SEC61A1 NLRX1 ZNF267 UBE2A LEMD3 TRIM32 AMZ2 RNF103 NOL10 ABR AIFM1 MTX3 FAT4 PGRMC2 MT-ND5 MECP2 LRRTM4 SMG7 EFHD2 VPS29 ARID2 CCSER2 NCOR1 CAPN2 FAM20C APEX1 EI24 IRF3 BRSK1 FASN BRD1 FBXO33 GIT1 RPL31 ATP1A1 TAOK1 WDR43 SRSF8 ANKHD1-EIF4EBP3 MAFG STK38 OXR1 DNAJC21 RPS8 LYPD3 POLR1A ATP13A3 RFFL FAM13A TOMM5 RPL35A AMY2B ROCK2 AEN DUSP6 SYNJ2 UBE2H TTBK2 HNRNPM COX6B1 CDK7 CEBPB IL6 CDC20 CCDC186 NOL7 THOC7 TACO1 FAN1 DNAAF5 RELA OGDH SP3 ZNFX1 NMT2 SPTBN1 BCAR3 HK2 LRP12 KAT6B EFR3A USP28 POMGNT1 RREB1 BTF3 ZC3H7B FANCD2 NHSL3 IGFBP2 ONECUT2 SEMA4C COG8 CEP170B PLEC SERINC3 SLAIN2 LDHB CUZD1 SNX3 MSANTD2 LRRC8D SF3B1 GTF2F1 DDX39A CMPK1 PSMD8 THOC2 NAA60 TOR1AIP2 ZBTB40 CERS2 LIG3 HIP1 BAZ2A HMGCS1 SBK1 PPP4R3A ZNF805 IQCB1 E2F3 KMT2D ABHD13 TUBA1C DNAJB9 NELFCD MAP4 TSG101 ZNF740 ZNF367 RBM15B NOP56 MEA1 CAPN15 TINAGL1 TEX15 TRIM52 EIF4A3 DACT1 MRPS2 MAPRE3 ZXDB PPIL4 TCHP FEM1B PRPF18 BSG DUSP5 SENP6 PTPN11 NPTN RBM10 IMP3 LUC7L2 UBA1 CLPTM1 TFAP2A TP53I3 AGR2 EGR1 HMGB2 NQO1 ARHGAP39 TJP1 LAPTM4A SLF1 SNX18 RNF111 MXI1 ELMOD2 OSBPL8 SPRED2 FAM76B FLNB TET2 MSL1 MTOR PLK1 GAS2L1 EDC3 PRPF38A CCDC47 RUVBL1 IRS1 ZNF385A SREK1 FSTL5 TOP1 PARP1 REEP5 TAB1 TSPYL4 PRDX3 VPS13D SCAMP3 CELF4 PLCXD2 MAPK8IP3 PTP4A2 RAPGEF2 SMARCAD1 SUGP2 ZNF451 EXOSC10 ZBTB21 HNRNPR TRIM44 EIF3C CIT DAZL SNRNP200 SMAD5 RPL5 RPS6KB2 ACSL3 KLHL15 WBP1L RDH11 FKBP8 STAT3 NUP54 ABCC1 ANO1 PHLDA1 DLAT ARHGAP26 MAP1A PRKCSH PTPRT XRCC4 AP3M1 UAP1L1 EHD4 IPO7 FOXJ3 NCBP3 PPP2R1A MED21 FAM169A ATP5F1A SRSF2 UBE2D4 DBNDD2 ANKRD52 SMARCD2 ANKRD17 CRK MYCBP2 MDH2 AP2S1 PEX1 TMEM250 POMK CELF1 PCBD1 CDK2AP1 FAM171A2 ZNF292 SCP2 NASP AMOTL2 ENOPH1 ZFYVE26 HSPA14 ZNF324 MT-ATP6 SIAH2 MSH6 MCM6 UBR5 CSNK1G1 AGAP1 USP25 PSMD3 TCF7L2 RBBP8 G2E3 ZNF513 NONO YTHDF2 CHTF8 YRDC CCNT2 USP7 GOLGA4 ZMYM4 RPN2 FMR1 NSD1 CAPZA1 NUMB ZBTB1 MPRIP ACADVL HNRNPH2 RASSF5 PPFIA4 EYA3 RNF44 AP2B1 RPA2 EFNB1 RAD21 CDCA5 MTMR7 RB1CC1 PDHA1 TAF8 CCSAP PRPSAP1 ADAMTS4 ZNF678 HPS6 NR2F2 CALM2 GNL2 ITGA2 HSPA9 H1-10 CDC42SE1 COPG2 TOMM70 RRM2 OAS3 AGL CTNNB1 RCOR1 DYNC1LI2 OSBP SGPP1 HIPK2 MDM2 SVIL SKIL TAF5 ITGA3 SH3GLB1 ARHGAP19 EML4 DOCK5 ACOX3 PSMD1 DEDD2 PPP2R5D RBM25 TNPO1 SFMBT1 COPA ARRDC3 VAPA TRIT1 BAP1 NF1 PTPRJ TBC1D14 IRS2 DST BAG6 MANBA EP300 UBR7 IMP4 SMARCC1 TNRC6C WRNIP1 ADGRG1 CNOT6 H1-4 GJB3 IP6K2 HSPH1 MED10 SGMS1 VTI1A DDX5 WWC3 MDM4 SEM1 TRIM3 TLE3 VAT1 ASAP3 AGTPBP1 AFF1 LSM14B LRIG3 MRFAP1L1 BUB3 PHLDB1 NRP1 PUM1 PNMA2 REV1 ZC3H13 RAB21 VWA7 COL6A2 CDC42BPB AAAS BMP2K SUPT5H CHD2 RANBP9 LUC7L3 CDKN3 EIF1AD ELK1 PIGU INTS6 TRAF2 RNMT PI4KB MT-CO3 S100PBP VCP ZDHHC17 SCN3A PIEZO1 PPP1R15B EIF3A ASB13 YEATS4 EXOC8 PLXNB2 ANKHD1 RICTOR MIB1 ATP5F1C RAB5B ANAPC16 USP9X ARPC5 CLUH EIF4A2 KRIT1 RAB33B CLIP1 CAD SEC24A BMPR2 KLHL9 SCD KDM5B PARVA PAK2 NOP14 SLC35H1 CACNB3 RMDN3 OSGIN1 FADS2 RPS6KB1 GBA2 EPHA4 MYDGF RBM47 PABPC4 MTPN BCL2L11 EIF2A HR LUZP1 ZC3H14 METTL13 MARCHF7 HMGXB4 DAG1 CBX6 DHX15 ATXN1 UTP3 PPP1R18 TRAK2 ATG16L1 THUMPD1 ISG20L2 EMC9 LIN7C DPY19L1 KANSL1 ZNF14 TAF4 ZFP1 MYL6 TNRC6B LAMA3 TRIP10 DCUN1D3 MPDZ PROSER1 NEK6 AGAP3 SESN3 SEC16A MEX3D ANKRD50 E2F2 NDST1 ZNF711 SFN USP10 STK24 MBD3 SLC25A36 DOCK1 DGKE ENO1 SMARCA5 STC2 GRID1 PRRC2C SOX4 QSER1 CHD4 XPR1 NUAK1 H2BC14 PSMA7 HUWE1 NRF1 HCFC1 TYMS METRN ZBTB24 BRD2 FOXC1 GPBP1L1 TIGAR DIMT1 NDUFA12 SETD5 SENP3 SPRY1 ZNF616 PLEKHM2 DDX23 CHMP1B SON YWHAZ CDK6 POP1 LCOR AQR ZER1 SNX16 CIAO2B DCUN1D4 UBLCP1 S100A16 GET3 CD164 RAB35 STARD7 CHORDC1 SIRT1 RPS6KA3 SQSTM1 ZNF597 YTHDF3 ADNP NDUFS6 PAF1 SF3A1 ATIC EED SNTB2 ANKS6 GCH1 NUCLEOLIN ALG6 ISOC1 GTPBP2 CAMSAP3 PPP1R15A EOGT RBM26 NHEJ1 TBC1D9B PREPL ZNF25 PELI2 ZNF217 ODF2 FXR1 BCAP31 ZCCHC24 PCYOX1 PKM UBQLN1 RAP2C MOB1A PCNA SUPT16H VDAC1 MN1 CUX1 RFTN1 MRPL49 ZBED5 HSP90B1 UPF2 MATR3 ARID1A MTHFD1L MCM2 PLAGL2 RNF168 PTPN13 PTPN23 CD151 USP12 BBC3 SLTM SUPT20H CSNK1G2 MED14 PLXNB3 SMTN FAM168A MCM5 MT-ND4 TRIAP1 ZNF287 CAMSAP2 GADD45A CIPC PIP5K1A TIMP3 BLVRB BICDL1 SLC1A5 GRHL1 HPS5 REEP4 TUBB6 DCBLD2 UCHL1 CAPNS1 CBX5 FES KMT2A ARPP19 NSUN3 PRKAA1 PPM1G CAP1 ABHD5 TRIB3 MBD2 H6PD INSR ACSL4 NARS1 CLK1 ZNF317 OTUB2 CIC TSLIG3B LMX1B RLIM TCTN3 ZC3H12A GPANK1 PCBP4 ZNF138 MED13L TBC1D30 ZCCHC10 ASCC2 ZBTB43 SFPQ MYO1E ZBTB39 CAMTA2 FBXO38 HIPK1 FNBP1L IFT38 RRP9 NKRF CCDC150 SART3 ASAP2 PNRC1 ATAD2B CTNNA1 DYNC1H1 TRIP12 IL1B ZNF653 ZBED4 KCNK5 CTSC LZTS2 TUNAR PSMA3 SAMD4B CLTC TUBGCP2 MTMR3 SSBP2 LRRC7 ATG101 CNIH1 INTS5 PLCB3 E2F5 MED13 P4HA2 ANKRD11 PTPN4 SPATA13 TBC1D22B CDT1 PTGFRN FAM241A HSDL2 PGRMC1 SUPT6H PPAN-P2RY11 TBC1D25 CCDC66 ZBED1 MKI67 TMTC3 ZBTB7B CDK13 TMED5 HLTF SPTY2D1 SYPL1 ARL6IP5 GPT2 DCAF1 GRSF1 SECISBP2L SNRPD3 HOXA5 TGFBR1 RBM33 EEF2 KLHL7 MACROH2A1 ZBTB11 GABARAP MAST2 KDM4B KLF9 NUFIP2 PRMT1 PPP1R12A ZNF623 JAG1 ZNF496 STT3A USP47 TMEM64 RP1 PYCR2 NKIRAS2 PRIM2 EBNA1BP2 CREBRF OCRL RPL8 PRPF8 ZBTB46 ATP9B MDC1 GPI SARNP OXSR1 ADD3 ERCC6L PABPC1 FBN1 PALM CHMP3 KLHL21 PDHX RAB22A KAT7 MAT2A RPL37 CEBPD DGKA BAZ2B CCDC86 CLHC1 SSNA1 DUSP7 IRF2BPL RASGEF1A SIPA1L2 ARAP2 LMNB2 HNRNPUL1 RCAN1 AUH ABHD17C CPSF7 SNRNP48 SYMPK GIGYF1 SDHA TRPC1 ARL5B PTPRS PRRC2A MICALL2 H2BC17 CUL3 SIN3A SLC44A1 PLCG2 TRIM2 ANKRD12 SMYD5 CNOT4 WDR26 ZNF503 ZNF264 RANBP2 AVL9 LDLR RMND5A UBASH3B SMC1A DSP NDUFS4 ZNF808 ZNF462 PPARD USP34 HSPA13 NCBP2 CREBZF PEBP1 BCORL1 TNFAIP3 PDLIM5 SYNE3 ITGA7 RPL36A-HNRNPH2 ACTG1 DENND11 RAVER1 HMGA1 MEMO1 ELFN2 TK2 TSPYL2 PNN SUPV3L1 SLC38A1 ZKSCAN1 CANT1 PLOD1 FAM217B ZC3HAV1 ALOX5 SF3B3 GMPS DHX30 RPLP0 HNRNPA3 ZNF460 IQGAP1 PHF12 RSRC1 NLK JUP ADIPOR2 ZMYM6 CSNK1G3 PTTG1IP DCAF17 STK35 DUSP18 IWS1 PDAP1 SSRP1 POLR1C CLDND1 DCAF10 ERO1A SMAD2 BCDIN3D WASL COG1 NKTR MYT1L CEPT1 SACK1G TCF7L1 KIF3B KIF1B KCNH2 ALCAM NCOR2 SCRIB TSPYL1 PGAP2 HYCC2 CYBC1 C2CD3 PANK1 PHF20L1 PUM2 MAP4K4 PIK3R1 PITPNB ENTPD6 ECSIT KSR2 DLST SOCS7 E4F1 STT3B PDP1 ETS1 ING3 CCNB1IP1 MSN AP3D1 NR4A1 CYP2U1 MEPCE ZBTB34 UHRF2 NISCH SRSF10 ZNF622 ATG3 ANXA11 RNF10 ZFR SKIC3 MVD CDK4 MAML1 CAV1 DNAJC13 ATMIN RDH14 PAK1 CLINT1 NEDD9 UBE2S HGS RFX7 HTT CPSF6 NMT1 PPP1R10 ZNF609 DSG2 GLYR1 PSMC4 DOCK7 UBE2W ZNF430 PTBP1 NUMA1 IARS1 ZNF512B PTPRF FKBP1A RER1 IGF1R UQCRC1 AGO2 LAMB3 CCNB1 KIF5A INO80D ODC1 PCMTD1 PLXNA1 USP6NL ALAS1 COPB1 PHB2 SLC35D4 GNB1 TXNL4A TMEM240 PPP6C PHAX TMED8 PDIA3 PLEKHA5 FZD5 H3C13 OGA PRPF38B SRGAP3 ALG3 TRRAP PPARGC1B CEBPG PEAK1 KPNA2 PRKD2 CDC50A AGO3 UBQLN4 ZSWIM8 RAPH1 ZNF714 SLC39A14 FNBP1 CCNT1 RIN2 GATA3 ZNF654 FBXO11 CCT2 YWHAB TBL1XR1 DIDO1 BROX NIPA2 ZNF335 TTYH2 LRRC58 TET3 FBXW11 STXBP3 ABCB1 ADGRB2 GFOD1 GTF2A1 CSMD1 ACSL6 RAB11FIP1 ACTN1 DNMT1 AKAP12 MAP1LC3B ATP11C EREG TXNRD1 PARD6B RUNX2 RNF139 TNRC6A UNC50 STMN3 ZBTB20 MCTS1 INTS13 SNX15 RUNX1T1 SLC7A5 IPO5 BSDC1 MACF1 BICD1 PPME1 UBN1 MCM4 CPAP WDR45B NAA15 MYBL1 GPC4 PCDH1 MRPS18A ABCC8 RNF38 LDB1 TNKS RBM12 KRR1 ADCY9 DDX6 EFNA3 HIPK3 PARG BRWD3 SLC39A7 POLE ZNF562 CRACD HOXB5 GCNT4 ACIN1 YY1 KIRREL1 SESN2 EPHA2 UTY TUBB FAABTP SOD1 FNIP1 EPB41L1 SCARB1 NEDD4L PEDS1-UBE2V1 AKIRIN1 RSRC2 GGNBP2 STRN3 BABAM1 RNF4 SLC25A6 RALY CASP8AP2 VGLL4 SRSF1 TRUB1 ZRANB1 PLCD3 MTCL1 PLCL2 TBC1D20 UBE2C MAP3K2 TMED2 RAB11A PDCL FAT1 POMT2 DAXX SPATA2 SBNO2 TNKS2 ZNF10 ESPL1 DHCR24 ZSWIM6 B4GALNT4 PXDN HIVEP2 FBXO28 ZMIZ1 MRPS22 ILF3 GRIA4 MTSS2 AASDHPPT FN1 FLNC CLDN7 SLC6A9 CSNK1A1 SOCS4 MIDEAS ZEB2 AFAP1L1 NEDD4 ASXL1 ACTR1A AHNAK SP2 TRIR EDF1 TUBG1 TEAD1 CDIPT NDUFS7 PSMD11 EDRF1 ZFX KIF5B SERP1 GRIN1 CMTM4 KANK2 SMG9 POLR3G MRGBP CLTB MEF2D CBL MOB4 TMEM167A ZNF468 TUBB4A TSR1 MAN2B1 SERPINB5 PRRC2B DGCR2 KLHL18 PIAS1 RNF125 HIF1A KPNA1 MGAT5 MYPOP RAD51D PREP JMJD6 KIF2A MYO5A IVNS1ABP CAST ZNF480 TMEM9 THAP1 RCOR3 MEST DNAJA1 BPTF ADAM15 CKAP2 IQSEC1 GGA3 RAN CLOCK CCZ1 NCOA2 DVL3 MAP3K10 AXL SIPA1L3 HSP90AA1 DCAF5 GID8 TMEM63A TTLL11 CTPS1 EMC8 ACTN4 KLF3 CLASRP EXOC3 DNAJB4 VPS11 DYNLL1 SUPT7L HMGXB3 JUN TAGLN3 ST3GAL2 GNPDA1 SHH BAZ1A GAP43 NDUFV3 SLC12A6 PIK3CB SMARCA4 FILIP1 SRSF7 FCHSD2 SOX5 DCTN1 MINK1 CCAR2 ATP2A2 NUP62 KIF13A HEXB RBL1 TMEM87A NUP58 DYRK1A AKT1 PKP3 NAP1L4 SLC50A1 PES1 ARHGAP10 ZMIZ2 TM9SF3 RNGTT ANKIB1 BPNT2 RASL11A HELZ VMA21 VCAN AAK1 GAN SF1 LPGAT1 WAC NFYB COPZ1 NBR1 SOCS3 MYLIP SYT1 ABCF2 PLD3 TMEM117 SETD1A RPRD1A KPNA3 NSUN4 TIPIN AZIN1 TXLNG CAMSAP1 TENT2 FAM13B ZNF121 BRF2 TRIB1 BIRC6 PGK1 EPPK1 GRK2 BAHD1 STX1B TMEM259 RPS6 SLC25A3 SF3B2 TIPARP PABIR2 WWOX WDR33 NT5E MGA ADGRL1 SPINT2 PTAR1 ZIC2 DNAJB12 FTSJ3 NACC2 AKR1A1 PRKDC RNF114 CHMP4B TNFRSF10D KMT2E CCT4 CENPB FOXO1 CNOT1 GLG1 IREB2 IGFBP5 FAM193B BRPF1 EIF3B KITLG ZNF699 STAU2 DDX42 MLLT10 RNF40 NFIC QKI NCDN CANX ALG9 POLR2B PRDM8 CNDP2 GIPC1 RNF11 CDK12 SACK1H COX6A1 SEZ6L2 IMPDH2

Column: 13018_2025_6365_MOESM2_ESM.xlsx-Tarbase-gene_id
Genes (1547): PKM ZC3H12A GBE1 TAGLN3 MARVELD2 RNF139 APP RPA2 UTY ZBTB39 SVIL NKTR MXI1 ALG6 RFX7 TTLL11 HSPA14 ALAS1 PRKAA1 ABHD13 TEAD1 PPAN-P2RY11 TBL1XR1 RNF4 MEX3D PRPF8 FKBP8 NUMB ZBED5 STT3A ITGA2 PNRC1 AGO2 EFNA3 SGMS2 PDCL ZNF292 CSMD1 ZBTB7B ZNF597 ARID1A HSPA13 HPS5 LRIG3 RRP9 TUBB4A IGFBP5 MAP3K2 BRPF1 FOXO3 AP3D1 GAS2L1 NEK6 NCOR1 ZCCHC10 RIMOC1 ZNF460 RAN GPI COX6A1 PHLDA1 SBK1 DNAJB9 DST SRRM2 SPATA2 SENP3 NAP1L4 IARS1 PDHX NUFIP2 ZC3H14 DGKE GALNT2 PDP1 SGPP1 IMP3 SMARCA5 CENPB CAPZA1 FAT1 TUBA1C MAPK8IP3 IGFBP2 YWHAH NOL7 CUL3 IRF2BPL SSRP1 PTPRS CCND1 CCDC150 ANKS6 AGTPBP1 NIPA2 RUNX2 VPS29 COPB1 TOP1 PARG UBE2D4 ZC3H7B GET3 THUMPD1 USP47 DNAJC13 SOD1 ASXL1 MEA1 PGAM5 FLNB DPY19L1 POLR2E RFFL NR4A1 RPL36A-HNRNPH2 POLE DCTN1 MYO9B ERO1A MACROH2A1 IWS1 LAPTM4A SETD1A MRPS10 SNRNP48 CDK13 HELZ BTAF1 FANCD2 NISCH ECSIT THOC7 TSR1 SF3B1 CAMSAP1 CAP1 KPNA3 FOXJ3 CHD4 MAML1 ZNF616 PDAP1 CANT1 EHD4 ZBTB46 ZNF142 FOXO1 CADM2 TUNAR GCH1 HSPH1 DBNDD2 PRPSAP1 CERS2 ABCC1 GRSF1 RAB11A S100A16 SBNO2 MAP1LC3B ALCAM KIRREL1 U2AF2 AKIRIN1 RAB2A ELMOD2 EXOC8 ZNF678 PAK2 ZBTB40 STAT3 FES PRRC2C PUF60 HDLBP RNGTT HMGB2 DTL PSMA3 RPN2 UBR7 CCSER2 MDM4 ZBED1 ODF2 ONECUT2 ZCCHC24 NDUFV3 YWHAB TASOR2 ZNF654 SMARCAD1 FMR1 NACC2 SPRY1 ATP9B TET3 ZNF430 ALG3 RTN3 RPS6KA3 RDH11 HYCC2 ACTN4 ENOPH1 MAP3K10 LNPEP STEAP3 H2BC17 CD164 TAF5 EP300 DOCK10 ZIC2 TRAF2 GFOD1 TMEM64 CNDP2 PLEKHA5 TMED2 MAD2L1BP LMX1B DCP1A HECTD1 SNTB2 ZNF714 ZFYVE26 PPP1R15B LUC7L2 NF1 BSDC1 SUPT5H FAM241A BAHD1 SDHA PIEZO1 CEBPB PTGR1 YY1 MEMO1 EDF1 ASAP3 NDUFS6 OGT RAB35 ZNF699 NUP54 HIVEP2 CELSR2 SLC6A9 PITPNB SLC32A1 UAP1L1 AIFM1 RPL31 TRIP12 TCF7L2 COPG2 TLE5 EIF3M CDKN3 NDUFB8 PEAK1 AUH SIK3 ARL6IP5 SLC35D4 PWWP2A SETD1B DNAAF5 WDR26 PRRC2A UBQLN4 BTF3 GRK2 RLIM SLC39A14 GARS1 MAT2A WWC3 RSPRY1 UBR5 MINK1 UBN1 OSBPL8 PELI2 EDRF1 ENTPD6 SRSF2 MANEA ALOX5 BCORL1 CRACD COX6B1 TRUB1 MIDEAS AASDHPPT ARPP19 PPM1G RAVER1 MN1 BRD2 RNMT GLG1 SMG7 FKBP1A SLC25A3 BRF2 TUBGCP2 TTBK2 BHLHE40 RBM47 CAMSAP3 PLCXD2 MBD3 ASAP2 FNIP1 ANKRD50 CREBRF GJB3 POMK MCM2 FAM20C EPPK1 CPSF6 CIT SUPV3L1 SLF1 TAOK1 CDC42BPB KIF5A ZMYM4 TTC17 NSD1 PPFIA4 PPP1R10 BAZ1A FNBP1 FOXK1 PTBP2 SNX16 PTPN11 MRPS22 UCHL1 ZNF496 GTPBP2 PLEC E2F5 PLCB3 MTCL1 STARD7 EEF2 NECTIN1 ZXDB RPLP0 PSMD11 GGA3 EDC3 ZBTB11 NDUFA12 TFAP2A UBE2C ADAMTS4 LRRC8A KMT2B SIAH2 HEXB ZNF805 ABHD5 USP28 TIPARP TXNL4A NUMA1 ARMCX3 PDLIM5 RPS6KA4 TXNDC5 SMARCD2 NUP62 ZFR MAP4 BPNT2 ZBTB20 ARAP2 MYDGF RPIA ACTL6A GTF2A1 WDR43 SART3 COPZ1 MYPOP SLC12A6 OGDH RNF125 MAP1A PLAGL2 IVNS1ABP SYNJ2 AP3M1 EIF3C LCOR TRIT1 OCRL TNRC6B ACOX3 PAK1 NFE2L1 THAP5 BMP2K RNF168 KIF1B NFIC ZBTB21 IMPDH2 FBXO28 AGL CCNB1 HNRNPD KDM4B TCTN3 GIGYF1 ZNF317 RPL19 MLEC DCAF5 RPL18 PRKDC NEDD9 SP3 BABAM1 JUN JUP SFPQ SHH IREB2 SOCS3 SMTN NRP1 DDX5 PIGU CELF4 CDK2AP1 PPP1R15A AGAP3 RSRC2 PDHA1 RBM15B KPNA2 NSUN3 DHX15 RARA SMG9 DCAF10 MKI67 PTGFRN E4F1 EPB41L1 CASP8AP2 IFT38 SQSTM1 GTPBP4 CCAR2 CALM2 BLTP2 TBC1D25 PTP4A2 FAABTP DCAF17 MYBL1 LDB1 GRID1 NBR1 PALM DCUN1D3 MBTPS1 CBLL1 BAZ2A CKAP2 ODC1 PLCG2 KIF5B PARD6B LRRC58 SCARB1 CDK4 PABPC1 HOXB5 ITGA3 ABCF2 BUB3 CARHSP1 CDC50A ANO1 IP6K2 PER1 RBM26 STX1B SNX18 MDM2 KPNA1 PNN CEBPG EYA3 HMGA1 RAB5B CIC IQSEC1 CTNNB1 CYP2U1 GCNT4 KLHL9 CTSC SGMS1 LSM14B SPAG5 VCAN SSBP2 STXBP3 CCDC86 SIRT1 RANBP2 SCRIB IPO7 RPL37 MYO1E CLPTM1 PCMTD1 NCDN GNL2 ZNF808 MED21 ATP2A2 USP34 RBM10 ATAD2B ARID2 ITPR3 HUWE1 ZNF236 TJP1 CHMP4B TEX15 SLAIN2 ST3GAL2 STIP1 TACO1 SAMD4B AKAP12 WASL ZNF267 SLC50A1 AZIN1 PHB2 SCN3A BMPR2 KLF3 KPNB1 DOCK1 H6PD CDCA5 TMEM259 CHMP1B PSMD3 ZNF451 HCFC1 CEPT1 VPS13D AEN TLE3 ZNF609 VCP TBC1D30 CCDC186 SEC24A AKAP13 MAP4K4 TGFBR1 KANK2 UBE2S IRF3 VWA7 NOL10 EOGT APBB2 NAA60 RSRC1 E2F2 MTSS2 TTYH2 RBM33 PREP PEX1 SMYD5 WNK1 FBN1 NMT1 RAD51D RC3H2 C9orf72 FNBP1L TBC1D14 LYPD3 CCNT1 RASGEF1A TAF8 YTHDF2 RAP2C BICDL1 MAST2 CAV1 SIPA1L2 TXNRD1 DOCK5 ACIN1 SFMBT1 FN1 SLC1A5 RMND1 DIMT1 SEC16A TRIM52 CPAP MSH6 VPS11 SMARCA4 CSNK1D POLR3A LOC128125822 DDX42 CDS2 AMZ2 RPS8 SH3GLB1 SCAMP3 KMT2D PRSS12 ADAR ADGRG1 ATMIN PCNA GMPS MOB1A RERE ABR AHNAK PLXNB2 TP53INP1 LUC7L3 TSG101 SF3A1 ARHGAP10 PPP6C ACTG1 METAP2 ZMIZ1 EREG PRKCSH EPHA2 DYNC1H1 RPRD1A RIF1 KLHL18 FAM120A QARS1 PPARD ZBTB1 NLRX1 ANAPC16 STK35 SLC39A7 KAT6B ZNF138 MSN EMC8 DOCK7 POP1 AAAS RNF11 PES1 GADD45A ABCC8 HNRNPF SRSF10 PDIA3 NCOR2 RBBP8 ZNF562 DGCR2 PREPL RELA HK2 PTPRF ANKRD17 FCHSD2 STC2 SLC35H1 NDUFS7 LMNB2 BBC3 ARHGAP19 MAP7D1 RAB11FIP1 CUX1 ZRANB1 TRAK2 FLNC SFN DIDO1 ZNF10 NDUFS1 PXDN RER1 PLXNA1 ITGA7 FOXC1 HPS4 CAMSAP2 GTF3C3 RRM2 DLST SNRPD3 DNAJB12 PABIR2 TSC22D2 CIAO2B SPTY2D1 PABPC4 VTI1A ANKIB1 ZNF217 HIPK1 SYNE3 MEPCE RASSF5 GID8 ACVR2B KIF3B NLK MCTS1 JAG1 KDM5B RPL8 RBL1 CDK7 ETS1 SYMPK SREK1 OSBP PTPRT ACSL3 TBC1D20 DSG2 IL1B EIF2A ELFN2 ACTR1A PPME1 PGRMC2 CLIP1 LPGAT1 PPP4R3A SMAD5 EIF4A2 RNF103 AKT1 BIRC6 TK2 TENT2 SEM1 NCBP2 IRS2 ZNF264 SET HSPA9 YRDC CCDC66 THOC2 PLEKHM2 HMGCS1 CEBPD KPNA6 RPS6 TIGAR CLK1 VGLL4 MAN2A1 MLLT10 CMPK1 MSANTD2 CALM1 RFTN1 NOTCH2 DNER PROSER1 CDT1 PIP5K1A FAT4 SACK1G APEX1 CSNK1G1 GIPC1 LAMA3 PGRMC1 PTPN23 MED10 GANAB MRPS18A NCSTN TAF9 RAD21 EI24 SETD5 SECISBP2L DLG5 ATP5F1C ZNF503 ZNF711 PARP1 IQGAP1 PPARGC1B RUVBL1 KLHL21 CTR9 VAT1 SPRED2 C2CD3 HSP90B1 KANSL1 JMJD6 OTUB2 OGA CNIH1 CHORDC1 TOMM5 CNOT4 GAN TXLNG SRGAP3 TCHP MYCBP2 EGR1 SLC25A6 ATG101 TUBB6 LRRTM4 FBXO11 CSNK1A1 CCT4 ACSL4 DLAT SF3B3 CDK12 IQCB1 H3C13 GABARAP TET2 RPN1 SOX4 RREB1 ZNF512B SH3RF1 BCAR3 PTAR1 SOCS7 MRGBP DDX6 ISOC1 POLR1A TMED8 PLXNB3 ZBTB24 SERPINB5 CDC42SE1 EXOSC10 SIPA1L3 CD151 EED TSPYL2 PLK1 HIP1 SSNA1 FBXW11 ANKHD1 ZDHHC17 SUGP2 TMEM117 RICTOR CAD CCT3 PPP1R12A SEC61A1 PURB ZC3H13 CLTB ZER1 PRDM8 COPA ZMIZ2 PGK1 LEMD3 GBA2 CCZ1 DCUN1D4 TMEM87A TOMM40 TRIB3 NQO1 TRAP1 ZNF521 NEDD4L STRN3 MTHFD1L ZNF622 AXL MRFAP1L1 G3BP1 CTPS1 ENO1 TRIB1 SCN1A FASN RNF213 PYCR2 RNF10 LAMB3 PHAF1 CDK14 KSR2 SESN2 SLC7A5 INO80D SUPT20H POMGNT1 ZNF367 H1-10 TNRC18 ZNF385A ZNF468 TMEM250 ZNF653 MTX3 ACTN1 EIF1AD VPS41 HSDL2 ZNF462 RAB21 UBQLN1 SPATA13 ISG20L2 ZSWIM8 POLR2B XPR1 PSMD8 IL6 CLTC TOR1AIP2 STT3B TNRC6A BCDIN3D NHSL3 ZNF740 BCAP31 PUM2 FXR1 ABHD17C DEF6 CPM COG1 ADNP ADCY9 DEDD2 TMED5 AKR1A1 RMDN3 SOX5 ACADVL DNMBP S100PBP NKRF MBD2 DNAJC21 MOB4 RPS6KB2 PCBP4 NONO MDC1 MAPRE3 ZNF385C EFNB1 MTOR COG8 FEM1C OSGIN1 CSNK1G3 MARCHF7 FAM13B PSMA7 MDH2 TRRAP MAPK6 EFNB2 FLNA CANX LDHB TBC1D22B MGAT5 KMT2A ATP5F1A NFYB FAN1 TAB1 STK38 B4GALNT4 ABCA2 LIF WDR82 GRIN1 MTCL2 MTMR3 NELFCD CLHC1 TRIM44 PPIL4 ATG16L1 TINAGL1 SLC44A1 USP7 RAPH1 MYT1L PLD3 SON GPBP1L1 HNRNPA3 H2BC14 SYT1 MPRIP EFR3A FADS2 IPO5 SRSF1 ING3 PPP2R5D VMA21 MIB1 MED17 FEM1B NASP SIN3A SYPL1 USP25 HPS6 LIG3 UQCRC1 BAP1 SMAD2 TOMM70 BAZ2B ERCC6L NOP14 BROX NOP56 ZNF324 DUSP18 KLF9 NUCLEOLIN UBA1 WWOX KCNH2 ZFTA ANKRD11 ADAM15 CCDC47 TNPO1 VAPA TRIM32 EIF3A ZNF513 PHLDB1 TUBG1 SCP2 PTPN4 TRIM2 UBASH3B SMUG1 YWHAZ CAMTA2 BCL2L11 AFF1 HGS BRSK1 AQR FSTL5 DAXX IGF1R DYRK1A GGNBP2 ASCC2 YTHDF3 CCNT2 DAZL IMP4 SPINDOC XRCC4 CCDC180 RCAN1 RPL35A DAD1 CREBZF EIF3B ZNF14 BSG ATP11C BRD1 G2E3 ATG3 RAB5C DACT1 RNF40 NCOA2 ZC3H4 AVL9 CHD2 PIK3R1 SLTM NDUFS4 CTNNA1 HNRNPR MEST AP2B1 MED14 POLR3G NKIRAS2 TRIM3 GPC4 PCYOX1 METTL3 ZNF287 HSP90AA1 OAS3 COL6A2 NUP58 ADIPOR2 PPP2R1A EML4 CAPNS1 GIT1 FAM217B ANKRD52 REEP5 RPL5 MCM6 ATP1A1 RB1CC1 MYLIP TSPYL4 MRPL49 ACOX1 SEZ6L2 DSP AGR2 ARHGEF17 TRPC1 TMEM9 CSNK1G2 INTS6 GLYR1 SLC39A1 SENP6 DUSP7 PCDH1 TNRC6C SNX3 ARL5B UBE2H MTMR7 KAT7 CACNB3 AGAP1 CELF1 RCOR1 REV1 HMGXB4 BPTF SUPT7L EIF4A3 H2BC4 PGAP2 FBXO33 STK24 ARHGAP39 ACSL6 TMEM167A DYNLL1 GTF2F1 EMC9 NUAK1 LATS2 PTTG1IP RASL11A BICD1 TAF4 SERINC3 MYBL2 NTMT1 CBX5 ILF3 FTSJ3 HIPK3 KLHL15 ZEB2 PCBD1 ABCB1 SERP1 NCBP3 METTL13 KRIT1 CDK6 ANXA11 PHF12 ADGRB2 ATP13A3 ARFIP1 WAC LOC112694756 INTS13 DCAF1 UNC50 METRN SLC38A1 BAG6 KIF13A MYO5A HIPK2 C1orf21 RP1 RIN2 DDX23 INTS5 SUPT16H ITGA6 ZNF623 SUPT6H USP10 WRNIP1 SPRED3 YOD1 CDIPT SHLD3 CMTM4 GNB1 BLVRB SCD TNFRSF10D ZNF639 ZNF335 CLDND1 SRSF7 POMT2 DUSP5 DGKA KLHL7 LZTS2 CCT2 USP9X DDI2 SKIL CAPN15 TNFAIP3 ZBED4 PRIM2 RPS6KB1 FILIP1 CLOCK SMARCC1 P4HA2 IGF2BP2 CUZD1 HMGXB3 GRIA4 CNOT1 PEBP1 PANK1 HAPSTR1 GRHL1 EXOC3 MTPN NARS1 NSUN4 OXSR1 HTT PI4KB QSER1 MAFG RANBP9 CPSF7 PKP3 TUBB HMGCR CBX6 PLCD3 MBD1 ZNF121 KRR1 UBE2A UPF2 ZNFX1 ROCK2 SYNM UBE2W NRF1 SPINT2 MANBA KITLG NPTN WDR3 GNPDA1 PTPRJ MSL1 ANKRD12 HLTF FAM171A2 KMT2E EFHD2 ZFP1 CLDN7 MECP2 MCM4 PIAS1 PRKD2 BMPER RALY MED13L NAA15 MACF1 C5orf15 TMTC3 PPP1R18 KDM3B TSLIG3B DHX30 AMY2B BRWD3 CDC20 RDH14 FAM168A KIF2A EBNA1BP2 SOCS4 ARRDC3 MAN1A1 PRPF38A DHCR24 ARHGAP26 RNF111 ZFX AP2M1 ATXN1 RAB22A MGA ZNF25 MPDZ SMC1A POLR1C FAM76B WDR33 NT5E RNF44 CASP2 VDAC1 PLOD1 USP6NL ARHGDIB RNF114 NMT2 CAPRIN1 PARVA MRPS2 AFAP1L1 C8orf33 SP2 DDX39A XRCC6 E2F3 PSMD1 PLCL2 CLINT1 MAN2B1 MYL6 CLUH UHRF2 AMOTL2 LRRC1 AGO3 PHF20L1 SEMA4C FSCN1 IRS1 ZBTB17 HNRNPUL1 ZC3HAV1 RAB33B LRRC8D SESN3 RBM12 MCM5 FAM193B PTPN13 ASB13 H1-4 MEF2D TRIR CCNB1IP1 CENPF LRP12 MAP3K4 OXR1 ADD3 TRIAP1 TSPAN3 AP2S1 ZBTB43 GOLGA4 FBXO38 DCBLD2 LDLR PIK3CB SARNP UBLCP1 TRIP10 PAF1 TMEM240 CRK GAP43 SF3B2 HR LUZP1 DUSP6 DNMT1 TOP2A SLC25A36 FAM169A DNAJB4 NEDD4 TYMS TP53I3 PNMA2 MVD RNF38 ARPC5 FZD5 GATA3 ATIC HOXA5 LIN7C CNOT6 TNKS2 TBC1D9B RAPGEF2 SKIC3 WIPI2 ZKSCAN1 TMEM63A CHTF8 CDCP1 CBL EIF4G1 MED13 KCNK5 TCF7L1 HIF1A YEATS4 SACK1H PEDS1-UBE2V1 CYBC1 HNRNPM RCOR3 CIPC NR2F2 SF1 THAP1 RUNX1T1 QKI NHEJ1 SRSF8 WBP1L INSR ZSWIM6 MICALL2 SNRNP200 ZMYM6 PHAX TM9SF3 CEP170B DDX3X EPHA4 DNAJA1 HNRNPH2 DAG1 CCSAP RMND5A ANKHD1-EIF4EBP3 WDR45B TSPYL1 PRMT1 ESPL1 TNKS ALG9 SNX15 BAG3 PRDX3 GPT2 USP12 LRRC7 CHMP3 PUM1 CLASRP GPANK1 DYNC1LI2 PRPF38B TIMP3 ADGRL1 ELK1 DVL3 ZBTB34 SPTBN1 ZNF480 DENND11 PRPF18 PSMC4 SEPTIN2 AAK1 PTBP1 STMN3 NDST1 H2BC10 STAU2 UTP3 REEP4 RBM25 FAM13A CAPN2 TIPIN HDGFL2 ATL2

Column: 13018_2025_6365_MOESM2_ESM.xlsx-Venn_results-miRDB_miRTarbase
Genes (9): ZFAND5 USP3 TRIM33 GSG1 CDKN1B PATL1 SHISA9 LETM2 SOX11

Column: 13018_2025_6365_MOESM2_ESM.xlsx-Venn_results-miRDB_Tarbase
Genes (74): ANKRD17 TNPO1 TJP1 SNTB2 SECISBP2L SYNJ2 XRCC4 SERP1 SLC44A1 SESN3 LUC7L3 CYBC1 RPL36A-HNRNPH2 BAZ2B KIF1B TAF4 RIN2 ARHGEF17 GID8 E2F3 AVL9 CDK14 PPP1R12A CLOCK ZNF609 ADD3 VCAN TUBB RNF111 MEMO1 PHF12 STK24 UBE2W INTS6 CDK13 TTC17 TAOK1 DCAF5 CAST PAK1 TMEM167A SAMD4B SOCS3 PTP4A2 PTPRS DOCK5 TNRC6B DYNC1LI2 BMPR2 PIK3CB NLK NMT2 SRSF7 PARD6B PRPSAP1 BRD1 ARMCX3 ZXDB TBL1XR1 ATP11C INTS13 CDC50A TOR1AIP2 PEAK1 PTGFRN ZBTB39 ARRDC3 MRFAP1L1 PREP TMED2 USP9X ACOX1 WDR45B GNB1

Column: 13018_2025_6365_MOESM2_ESM.xlsx-Venn_results-miRTarbase_Tarbase
Genes (19): DYRK1A FBXO28 RFX7 WDR26 PIK3R1 ZNF460 ATP13A3 LCOR KLHL15 E2F2 UBASH3B TRUB1 RUNX1T1 CAMSAP1 ZNF138 PNMA2 PRKD2 G3BP1 NUP54

Column: 13018_2025_6365_MOESM2_ESM.xlsx-Venn_results-miRDB_miRTarbase_Tarbase
Genes (10): IPO7 NCSTN KPNA3 DDX3X LYPD3 MYBL1 MYLIP BCDIN3D NUFIP2 QKI
